Paper: PMC5517429
Gene lists read by software from the paper's tables and supplementary files (Rummagene). Names were converted to human gene symbols, whatever the organism studied; row order is not kept.

Column: 41598_2017_Article_6287.nxml--Gene_symbol
Caption: remained as unique hits and were mainly related to induction of programmed cell death, MAP**3**  DEPICT prioritized genes mapping onto 52 ‘top’ overlapping SNPsMIER1*CSK*SCAMP2*IL12A*SEMA7AIL18RAPIL18R1§CTLA4§TAGAPTNFRSF9CCR1SLC35D1ITGA4CD247ZFP36L1
Genes (11): ITGA4, CCR1, TNFRSF9, SLC35D1, IL18RAP, CTLA4, IL18R1, ZFP36L1, CD247, SEMA7A, TAGAP
